Source: Rummagene, which extracts columns of genes from supplementary tables. Genes are given as human symbols even where the study used another organism, and not in the table's order.

Genes (8): ALK BCL6 CD2 CD4 CD5 CD8A TIA1 TNFRSF8
Column: cancers-10-00107.nxml--Marker
Caption: of the cases express cytotoxic associated antigens such as TIA-1, granzyme B, and perforin (**Table 2**)  Immunophenotypic features of ALCLCD30ALKEMACD3CD4CD8CD5CD2TCR BF1TIA1BCL6 1IRF4/MUM1

Paper: PMC5923362
